Paper: PMC11032469
Source: Rummagene, which extracts columns of genes from supplementary tables. Genes are given as human symbols even where the study used another organism, and not in the table's order.

Column: pnas.2315958121.sd01.xlsx-Stocks-Unnamed_5
Genes (398): AAAS, AASS, ABAT, ABCB7, ABHD12, ACADM, ACADS, ACADSB, ACADVL, ACAT1, ACOX1, ACSL4, ACVR1, ADK, AFG3L2, AGA, AGK, AGXT, AHCY, AIMP1, AIP, AKAP10, ALDH18A1, ALDH3A2, ALDH4A1, ALDH5A1, ALDH7A1, ALDOA, ALG1, ALG3, ALG6, AMT, AP1S2, APP, ARG1, ARL6, ASS1, ATIC, ATP1A3, ATXN2, AUH, B3GLCT, B4GALT7, B9D1, BBS4, BCS1L, BLMH, BRAF, BRWD3, BTD, CANT1, CASK, CBS, CCT5, CHAT, CHMP2B, CHN1, CHSY1, CLCN2, CLCN7, CLN3, CNBP, COMP, COQ2, COQ9, COX10, COX15, CPOX, CPT1A, CPT2, CRBN, CRYAB, CRYM, CTDP1, CTH, CTNS, CTSD, CUL4B, D2HGDH, DARS2, DBH, DBT, DCTN1, DDC, DKC1, DLAT, DMD, DNM1L, DOLK, DPAGT1, DPM1, DPYD, DPYS, DYM, DYNC1H1, EIF2AK3, EIF2B1, EIF2B2, EIF2B3, EIF2B4, EIF2B5, EIF4G1, ELAVL4, EP300, EPHX1, ERCC1, ERCC2, ERCC3, ERCC4, ESRRB, ETFA, ETFB, ETFDH, ETHE1, EXT1, EXT2, EZH2, FAH, FANCD2, FBP1, FH, FIG4, FKRP, FLNA, FOXRED1, FTSJ1, GAD1, GALE, GALT, GBA1, GBE1, GCDH, GCH1, GCLC, GCSH, GDAP1, GDI1, GFER, GIPC3, GK, GLE1, GLUD1, GNPAT, GNS, GOSR2, GPHN, GPI, GPSM2, GSS, GSTZ1, GUSB, HADHA, HADHB, HAGH, HARS1, HCCS, HGSNAT, HIBCH, HMGCL, HPD, HSD17B10, HSD17B4, HSPD1, HTRA2, HUWE1, IDS, IFT122, IGBP1, IGF1R, ITGA7, ITPR1, IVD, JAG1, JAK2, KARS1, KCNA1, KCNK9, KCNMA1, KDM6A, KIF1A, KIFBP, KRAS, L2HGDH, LAMB2, LIAS, LMNB1, LRP4, LRP5, LRPPRC, LYZ, MAN2B1, MANBA, MAP2K1, MAP2K2, MAPK10, MAX, MBTPS2, MCCC1, MCCC2, MED17, MED23, MED25, MFN2, MFSD8, MOGS, MPI, MPV17, MRE11, MSRB3, MTMR2, MTPAP, MTTP, MUSK, MYO3A, MYO5A, MYO7A, NAGLU, NDUFA10, NDUFA2, NDUFA9, NDUFAF1, NDUFAF3, NDUFAF4, NDUFAF5, NDUFAF6, NDUFS1, NDUFS2, NDUFS3, NDUFS4, NDUFS6, NDUFS8, NDUFV1, NDUFV2, NF1, NF2, NHP2, NIPBL, NOP10, NPC1, NPC2, NUBPL, NUP62, OCRL, OGDH, OPA1, PAFAH1B1, PAH, PAX6, PC, PCDH15, PDCD10, PDE4D, PDE8B, PDHA1, PDHB, PDP1, PDSS1, PDSS2, PEPD, PEX10, PEX12, PEX13, PEX14, PEX16, PEX3, PEX5, PGK1, PHGDH, PHKA2, PIGA, PIGM, PIGN, PIGV, PLA2G6, PLCB1, PLOD3, PMM2, PNKP, PNP, PNPLA6, POLA1, POLR3B, POMT1, POMT2, POR, PORCN, PPOX, PPT1, PRKAR1A, PRKCA, PRKCSH, PRKN, PRODH, PSAT1, PSEN1, PTCH1, PTEN, PTPN11, PTS, PUS1, QDPR, RAB23, RAB27A, RAB3GAP1, RAB3GAP2, RAB7A, RAD51, RAPSN, RARS2, RBM28, RFXANK, RNASEH2A, RNASEH2B, RPS19, RPS6KA3, SAR1B, SBDS, SBF2, SCP2, SDHAF2, SEC63, SGCD, SGCE, SHH, SIL1, SLC25A12, SLC25A15, SLC25A20, SLC25A22, SLC25A4, SLC26A5, SLC33A1, SLC3A1, SLC52A3, SLC6A2, SLC7A9, SMARCA4, SMARCAL1, SMARCB1, SMC1A, SMC3, SMPD1, SMS, SNAP29, SOD1, SPAST, SPG7, SPR, SPTAN1, SPTLC1, SPTLC2, SRD5A3, STXBP1, SUCLA2, SUCLG1, SUGCT, SUMF1, SUOX, SURF1, TACR3, TAF1, TAT, TBP, TDP1, TECR, TGFBR1, TGM1, TH, TK2, TMCO1, TMEM138, TMEM67, TOR1A, TPI1, TSC1, TSC2, TSFM, TTC8, UBA1, UBE2A, UBE3A, UPB1, UPF3B, UQCRB, UQCRQ, VANGL1, VCP, VPS13A, VPS13B, VPS35, VRK1, WAS, WASHC5, WDPCP, WFS1, XPA, XYLT2, YARS2

Column: pnas.2315958121.sd02.xlsx-Group_1-Unnamed_15
Genes (94): ACADM, AIP, ALDH18A1, APP, ATP1A3, B9D1, BBS4, BCS1L, BRWD3, CHMP2B, DARS2, DBH, DMD, DNM1L, DPM1, DPYD, EIF2AK3, ERCC1, FANCD2, FH, FIG4, FOXRED1, GBE1, GDI1, GLUD1, GOSR2, GPI, GSTZ1, HADHA, HADHB, HAGH, HMGCL, HPD, ITPR1, JAG1, JAK2, KCNA1, KIFBP, LRP4, LRP5, LYZ, MAP2K1, MSRB3, MTPAP, NDUFAF3, NF2, PDP1, PDSS2, PEPD, PEX12, PGK1, PHGDH, PHKA2, PIGA, PIGM, PIGV, PNKP, PRKCSH, PRKN, PRODH, PSEN1, PTEN, PTPN11, RAB27A, RAB3GAP1, RAPSN, RFXANK, RNASEH2B, RPS19, SGCE, SIL1, SLC25A20, SMARCAL1, SMARCB1, SMC3, SNAP29, SPAST, SPG7, SRD5A3, SUCLA2, SUCLG1, SURF1, TACR3, TAF1, TGM1, TMEM67, TSC2, UBA1, UBE2A, UBE3A, UPF3B, VCP, VPS13A, WFS1

Column: pnas.2315958121.sd02.xlsx-Group_2-Human_disease_gene
Genes (141): ABHD12, ACAT1, ACOX1, ACVR1, AGA, AGK, AGXT, AHCY, AKAP10, ALDH3A2, ALDH4A1, ALDH7A1, ALDOA, ALG3, AMT, AP1S2, ARL6, ATXN2, B3GLCT, B4GALT7, BTD, CANT1, CBS, CCT5, CHN1, CHSY1, CLCN7, CLN3, CNBP, COMP, COX15, CPT1A, CPT2, CRYAB, CRYM, CTDP1, D2HGDH, DCTN1, DKC1, DOLK, DPAGT1, DPYS, ELAVL4, EP300, EPHX1, ETFDH, EXT1, EXT2, FBP1, FLNA, GCDH, GCH1, GCSH, GIPC3, GK, GLE1, GPHN, GSS, GUSB, HGSNAT, HSD17B10, HSD17B4, HUWE1, IDS, IGBP1, IGF1R, ITGA7, IVD, KARS1, KIF1A, KRAS, L2HGDH, LIAS, MAPK10, MCCC1, MCCC2, MED25, MFN2, MPV17, MRE11, MTMR2, MTTP, MUSK, MYO3A, MYO7A, NDUFA2, NDUFAF1, NDUFS2, NDUFS3, NF1, NIPBL, NPC1, NPC2, NUBPL, NUP62, OCRL, OPA1, PAFAH1B1, PAX6, PCDH15, PDCD10, PDE8B, PEX10, PEX14, PEX5, PLA2G6, PLCB1, PMM2, PNPLA6, POMT1, POMT2, POR, PTCH1, PTS, RAB23, RAD51, RARS2, RPS6KA3, SBF2, SLC25A12, SLC25A4, SLC33A1, SLC3A1, SLC52A3, SLC6A2, SMC1A, SPTLC2, STXBP1, TAT, TDP1, TK2, TMCO1, TPI1, TSC1, UPB1, UQCRB, VANGL1, VPS35, WASHC5, XPA, YARS2

Column: pnas.2315958121.sd02.xlsx-Group_3-Human_disease_gene
Genes (67): ABAT, ADK, ALDH5A1, ALG1, ASS1, ATIC, CHAT, COQ2, COX10, CPOX, CTH, CTNS, CTSD, DBT, DDC, DLAT, EIF2B2, ERCC2, ERCC4, ESRRB, ETFB, EZH2, FAH, FKRP, FTSJ1, GALT, GBA1, GNS, HARS1, HCCS, HIBCH, KCNK9, KCNMA1, LMNB1, MAN2B1, MANBA, MED17, MFSD8, MYO5A, NAGLU, NDUFAF5, NDUFV2, NHP2, PDHB, PDSS1, PNP, POLA1, PPT1, PRKCA, PUS1, QDPR, RAB7A, RNASEH2A, SBDS, SCP2, SDHAF2, SHH, SLC26A5, SLC7A9, SMPD1, SMS, SUGCT, SUOX, TSFM, TTC8, WAS, XYLT2

Column: pnas.2315958121.sd02.xlsx-Wildtype-Human_disease_gene
Genes (71): AAAS, AASS, ABCB7, ACADS, ACADSB, ACADVL, ACSL4, AIMP1, ALG6, ARG1, AUH, BLMH, BRAF, CASK, CLCN2, COQ9, CRBN, DYM, EIF2B4, ERCC3, ETFA, ETHE1, GCLC, GDAP1, GFER, GNPAT, GPSM2, HSPD1, HTRA2, IFT122, KDM6A, LAMB2, LRPPRC, MAX, MBTPS2, MED23, MOGS, NDUFA9, NDUFAF4, NDUFAF6, NDUFS4, NDUFS8, NOP10, PAH, PC, PDE4D, PDHA1, PEX13, PIGN, PLOD3, POLR3B, PORCN, PPOX, PRKAR1A, PSAT1, RAB3GAP2, RBM28, SLC25A15, SMARCA4, SOD1, SPTAN1, SPTLC1, SUMF1, TECR, TGFBR1, TH, TMEM138, TOR1A, VPS13B, VRK1, WDPCP

Column: pnas.2315958121.sd02.xlsx-Lethal-Human_Disease_Gene
Genes (24): AFG3L2, CUL4B, DYNC1H1, EIF2B1, EIF2B3, EIF2B5, EIF4G1, GAD1, GALE, MPI, NDUFA10, NDUFS1, NDUFS6, NDUFV1, OGDH, PEX16, PEX3, SAR1B, SEC63, SGCD, SLC25A22, SPR, TBP, UQCRQ
